Paper: PMC4062598
Gene lists read by software from the paper's tables and supplementary files (Rummagene). Names were converted to human gene symbols, whatever the organism studied; row order is not kept.

Column: v1.xml-Table_1-Unnamed_0
Genes (6): APOBEC3B, APOBEC3C, APOBEC3D, APOBEC3F, APOBEC3G, APOBEC3H
